Gene lists read by software from the paper's tables and supplementary files (Rummagene). Names were converted to human gene symbols, whatever the organism studied; row order is not kept.

Genes (30): C1D, CMA1, CSMD1, CTNND1, FAM13A, FRMD4A, FZD10, GRIK1, HRK, IRF2BP2, KHDRBS3, MAGEE2, MGMT, MLLT3, NALCN, NAV3, PDZD2, PFKP, PHF20, PJA1, POU6F2, RBFOX1, SMYD3, SORBS2, STEAP3, USH2A, WWOX, ZBTB34, ZNF516, ZNF536
Column: dvae003.nxml-Table_3-Symbol

Paper: PMC10980975
